Paper: PMC12215144
Gene lists read by software from the paper's tables and supplementary files (Rummagene). Names were converted to human gene symbols, whatever the organism studied; row order is not kept.

Column: 41598_2025_6096_MOESM1_ESM.xlsx-S1-Gene_Symbol
Genes (93): ABCB5 ALPK2 ARC BRD4 C2CD3 CCDC8 CDHR2 CDK5R2 CEL CLDN23 CNDP2 CNTNAP3B COL6A2 CSNK2A2IP CYLC2 CYP2C18 DAZ2 DYNC1H1 EBP ERV3-1-ZNF117 FAM111B FBXO40 FEV FGFBP1 FLG FLNA FOXD1 FTHL17 FUNDC2 GARIN3 GPR33 GREP1 HRNR KRT2 LAD1 LGALS9B LIMD1 LRRC7 MAGEB16 MAGEE1 MAML3 MARCKS MBD3L5 MPZL2 MUC7 MXRA5 NLRP8 NPHS1 NPIPB3 NXF3 OAS1 OLFM2 OR10D3 OR13C2 OR13C5 OR1S1 OR2T12 OR2V2 OR4F17 OR4P4 OR4X1 OR5AR1 OR6C1 PATE4 PEBP4 PHF6 PIK3R5 PLA2G2C PLK5 PRKCG RCC1 RP1L1 RTL4 SF3A1 SFRP5 SLC22A24 SMC1A SP8 SPATA45 TBC1D10A TBP TEX13C TMPRSS11A TRIM51G TYW1B UFL1 VCX3B WDR49 WWC3 XAGE5 ZNF117 ZNF275 ZNF443

Column: 41598_2025_6096_MOESM1_ESM.xlsx-S1-Check_for_Tumor_Suppresor_Genes
Genes (10): CLDN23 CNDP2 FLNA LIMD1 MARCKS PHF6 PLK5 SFRP5 TMPRSS11A UFL1

Column: 41598_2025_6096_MOESM1_ESM.xlsx-S2-Gene_Symbol
Genes (80): ABCB5 ACYP2 AKAP3 APOE ARMCX1 CCDC73 CEL CNDP2 CNTNAP3B CSNK2A2IP CYLC2 DDX17 EEF2K ERV3-1-ZNF117 FAM187B FOXD4L5 GPR33 GREP1 GTF2I HRNR KDM4A KRTAP19-6 LILRA4 LIMD1 MAGEB16 MAML3 MB21D2 MSS51 MUC19 MYL1 NBPF10 NCKAP1L NCOR2 NLRP8 NPIPB3 OAS1 OBSCN OPN1MW2 OR10D3 OR10H4 OR10X1 OR13C2 OR13C5 OR1S1 OR2T12 OR2T27 OR4C16 OR4D10 OR4F5 OR4X1 OR52E8 OR52N5 OR5AR1 OR5K3 OR5K4 OR5M1 OR6C1 OR7G3 OR8G1 PATE4 PEBP4 PLA2G2C PLK5 PRAMEF33 PRB2 PTTG1IP2 RBKS RIMBP3B SCART1 SHANK3 SLC22A24 SLC6A18 SMIM10 SPATA31C2 TRIM51G TRPV6 TYW1B WWC3 YTHDF2 ZNF117

Column: 41598_2025_6096_MOESM1_ESM.xlsx-S3-Gene_Symbol
Genes (106): ABCA5 ABCB5 AKAP3 AMER1 ANKRD20A1 BCL9 BTNL3 CCDC177 CDH23 CELSR2 CENPVL3 CHD2 CLN3 CNDP2 CNTNAP3 CNTNAP3B CSNK2A2IP CYB5R4 CYBB CYFIP1 CYLC2 CYP2B6 CYSLTR1 DIAPH2 EFCAB13 EIF5B ERV3-1-ZNF117 FAM187B FAM47B FAM90A17 FOXD4L5 FTHL17 GAD2 GLB1L2 GPR33 GREP1 GSTM2 HCN2 HMGCS2 IVL KRT2 KRT37 KRTAP19-6 KRTAP4-6 LGALS9B LIMD1 MAGEB16 MRTFA MUC19 MUC7 NALF2 NLRP8 NPIPB3 NUDT21 NUP188 OAS1 OPN1LW OR10D3 OR10X1 OR13C2 OR13C5 OR14C36 OR1S1 OR2T12 OR2T29 OR2T4 OR4C16 OR4F5 OR4X1 OR52B6 OR52E8 OR52N5 OR5A1 OR5AR1 OR6C76 OR8G1 PATE4 PDE12 PLK5 PSMD7 PTTG1IP2 RERE RPTN RRAD SCYL2 SHANK3 SLC22A24 SMARCC1 TAAR9 TAF1L TMEM185B TMPRSS11A TRIM51G TRIM64 TYW1B UBQLN2 VCX3B VWA8 WWC3 ZCCHC12 ZNF117 ZNF492 ZNF573 ZNF587B ZNF675 ZXDA

Column: 41598_2025_6096_MOESM1_ESM.xlsx-S3-Check_for_Tumor_Suppresor_Genes
Genes (6): AMER1 CNDP2 LIMD1 PLK5 SMARCC1 TMPRSS11A

Column: 41598_2025_6096_MOESM1_ESM.xlsx-S4-Gene_Symbol
Genes (80): ACYP2 BTBD8 CNDP2 CNTNAP3B CSNK2A2IP CYLC2 CYP1A2 DEFB132 EFCAB13 ERV3-1-ZNF117 FAM111B FAM187B FLVCR2 GOLGA6L10 GPR33 GREP1 HRNR KCND2 KLF18 KRT2 KRT37 KRTAP19-6 KRTAP9-4 LCE1D LGALS9B LIMD1 LPA MAGEB16 MAGEB6 MAML3 MUC19 NACA2 NAT10 NBPF10 NBPF20 NLRP8 NPIPB3 OAS1 OBSCN OR10D3 OR10X1 OR13C2 OR13C5 OR1S1 OR2T4 OR4D6 OR4F6 OR4P4 OR4X1 OR52E8 OR52M1 OR5AR1 OR5M1 OR6C1 OR6C76 OR7G1 OR7G3 OR8G1 PATE4 PKDREJ PLA2G2C PRAMEF33 PTTG1IP2 RBKS SCART1 SIGLEC1 SLC22A24 SUPT20HL1 TBP TLE2 TMPRSS11A TPSD1 TRIM51G TYW1B VCX3B VPS36 WWC3 ZNF117 ZNF443 ZNF598

Column: 41598_2025_6096_MOESM1_ESM.xlsx-S5-Gene_Symbol
Genes (87): ABCB5 AFF2 AKAP3 ANK3 CD109 CLCN4 CNDP2 CNTNAP3B CSNK2A2IP CUL4B CYLC2 EIF1AY ERV3-1-ZNF117 F13A1 FAM187B FUNDC1 G6PD GPC4 GPR33 GREP1 GSTM2 HRNR KCNQ1 KRT37 KRTAP19-6 L1CAM LACTBL1 LGALS9B LILRA4 LIMD1 MAGEB16 MAGIX MAML3 MTMR8 MUC12 MUC19 MUC5AC MXRA5 NBPF10 NBPF20 NLRP8 NPIPB3 OAS1 OPN1MW2 OR10D3 OR10X1 OR13C2 OR13C5 OR13C8 OR1S1 OR2A5 OR4C16 OR4F5 OR4X1 OR4X2 OR52E8 OR5AR1 OR5D3 OR6C1 OR6C70 OR8G1 OSCAR OVGP1 PATE4 PEBP4 PLA2G2D PLK5 PNMA6F PRAMEF33 PTTG1IP2 RNASE10 SLC22A24 SLC6A18 SSC5D STIM2 SUPT20HL2 TAAR9 TBP TCEAL5 TRIM51G TRIM61 TYW1B VARS2 WWC3 ZEB2 ZNF117 ZNF443

Column: 41598_2025_6096_MOESM1_ESM.xlsx-S6-Gene_Symbol
Genes (73): ABCB5 AKAP3 BCAR1 CEL CELA1 CNDP2 CNTNAP3B CSNK2A2IP CYFIP1 CYLC2 EIF5B ERV3-1-ZNF117 FOXD4L5 GOLGA6L2 GPR33 HRNR KDM4A KRTAP19-6 LGALS7 LGALS9B LIMD1 LY6L MAGEB16 MAML3 MUC19 MUC2 MUC7 NBPF10 NPIPB3 OAS1 OR10D3 OR10X1 OR1S1 OR1S2 OR2T12 OR2T27 OR2T29 OR2T4 OR4D10 OR4X1 OR4X2 OR52E8 OR5AR1 OR5M1 OR6C1 OR7G3 OR8G1 PATE4 PEBP4 PLA2G2C PLK5 PMIS2 PRAMEF33 PRR9 PTCHD3 PTTG1IP2 QSOX2 RRBP1 SH2D3C SLC22A24 TCP11X2 TLE2 TPSD1 TRIM51G TYW1B VCX3A VCY WWC3 ZNF117 ZNF492 ZNF598 ZNF681 ZNF804A

Column: 41598_2025_6096_MOESM4_ESM.xlsx-S2-Gene_Symbol
Genes (75): ACAN ADAM29 ADCY2 ADGRF3 ALG1L2 APOBEC1 ARMCX4 ATP12A ATXN3 B3GLCT CAPN8 CASP8 CCDC32 CD96 CEL CHURC1-FNTB CLDN14 COL6A2 ELOA2 EPHA3 FLG FMN2 FSCB GBP3 GHR GOLGA6L22 HP HTR1F IGFN1 JAKMIP3 KAT2A KCNN3 KIF25 KLF18 KRT10 KRT4 KRTAP10-6 KRTAP5-10 KRTAP5-7 LNP1 MADCAM1 MAGEA4 MAGEC1 MAP3K13 MUC1 MUC12 MUC3A NOTCH2NLC NPIPB2 NPIPB6 NPRL3 OR52N5 OR56B2 OR8G1 PCMTD1 PER3 PRR36 RRBP1 SGCD SLC10A7 SLK SPIRE2 SSC5D STOX1 TCHH TM4SF20 TMEM247 TRIOBP UMODL1 XPR1 ZNF544 ZNF626 ZNF718 ZNF77 ZNF880

Column: 41598_2025_6096_MOESM4_ESM.xlsx-S3-Gene_Symbol
Genes (81): ABCA1 ABCC2 ADGRF3 ADPRHL1 AHNAK2 AKAP3 ANKRD36C ARMCX4 ATXN3 B3GLCT BID CAPN8 CD96 CEL CXorf51A DMBT1 DNAJC12 DPEP1 ELOA2 ENOSF1 EPHA3 EPHA5 ERAP2 FABP12 FAM3B GHR GLB1L2 HP HRCT1 IGFN1 IVL JAKMIP3 KIF25 KLF18 KRT10 KRT4 KRTAP10-6 KRTAP5-10 KRTAP5-7 KRTAP5-8 LNP1 MADCAM1 MAGEC1 MAP2K3 MAP3K13 MUC1 MUC17 MUC19 NACA NBPF10 NLGN1 NPIPB3 OR8G1 PCGF3 PCMTD1 PER3 PGAP1 PITPNC1 PRR5L RPSA2 RRBP1 SCN5A SIKE1 SNX9 SORBS1 STOX1 TCHH TDRD5 TMEM247 TMOD1 TNRC6B TPSAB1 TRIM60 TRIOBP UBR1 VCX3A VGLL4 XPR1 ZNF544 ZNF626 ZNF718

Column: 41598_2025_6096_MOESM4_ESM.xlsx-S4-Gene_Symbol
Genes (87): ABCB5 ABCC2 ADAM29 AHNAK2 AKAP10 AKNAD1 AKR1C8 ALG1L2 ANKRD36C ARMCX4 ATXN3 BAIAP2L2 CD96 CEL CGREF1 CHURC1-FNTB CLEC4M COL6A2 DSPP ELOA2 ENOSF1 FAM186A FAM47C FBLN2 FLG FLG2 FMN2 FSCB GHR GLB1L2 GP1BA HP HRNR IGFN1 KIF25 KLF18 KRT4 KRTAP5-7 LNP1 MADCAM1 MAGEA4 MAGEB6 MAGEC1 MCTP2 MUC1 MUC12 MUC3A NACA NBPF12 NLRP4 NMBR NPIPB11 NPIPB13 NPIPB3 OGFR OR52N5 OR56B2 OR8G1 OVGP1 PCMTD1 PER3 QRICH2 RRBP1 SGCD SLC8A1 SLC9A9 SNTG1 SPATA31C2 STOX1 TCHH TEX13D TMEM247 TPSAB1 TRIM48 TRIOBP TRPM2 TTLL10 UBXN11 UMODL1 VCX3B WRN ZNF544 ZNF626 ZNF718 ZNF77 ZNF83 ZNF880

Column: 41598_2025_6096_MOESM4_ESM.xlsx-S5-Gene_Symbol
Genes (95): ACAN ADGRF3 ADPRHL1 AHNAK2 AKR1C8 ALG1L2 ANKRD36C ARHGAP15 ATXN3 B3GLCT BAIAP2L2 CAPN8 CD96 CEL CGREF1 CLEC4M DPH7 DSPP ELOA2 ENOSF1 EPHA5 FAM186A FBLN2 FLG GP1BA HP HRCT1 HRNR IFITM2 IGFN1 INPP5E IVL JAKMIP3 KCNB2 KIF25 KLF18 KLHDC7B KLHL27 KRT10 KRT4 KRTAP10-6 KRTAP5-10 KRTAP5-7 KSR2 L3HYPDH LNP1 MADCAM1 MAGEA4 MAGEC1 MAP3K13 MUC1 MUC12 MUC17 MUC19 MUC3A NACA NBPF10 NMBR NPIPB11 NPIPB13 NPIPB2 NPIPB6 NPRL3 OR52N5 OR56B2 PCGF3 PCLO PCMTD1 PER3 PKP3 PRR36 QRICH2 RPTN RRBP1 SCN5A SCNN1D SCYGR2 SIGLEC14 SIRAL2 SNX9 SSC5D STOX1 TMEM247 TNFRSF10C TPSAB1 TRIOBP TSPAN16 VGLL4 XPR1 ZFHX3 ZNF208 ZNF316 ZNF626 ZNF718 ZNF77

Column: 41598_2025_6096_MOESM4_ESM.xlsx-S6-Gene_Symbol
Genes (104): ACAN ADCY2 ADPRHL1 AHNAK2 ALDH16A1 AR ARMCX4 ATXN3 CAPN8 CCDC32 CD96 CEL CGREF1 CHURC1-FNTB CLDN14 COL6A1 COL6A2 COX7B2 DPH7 DSPP ELOA2 EPHA3 FAM47C FBLN2 FLG FLG2 FMN2 FOXN3 GBP3 GLB1L2 GOLGA6L22 GP1BA GRTP1 HRCT1 HRNR IFI35 IFITM2 IGFN1 IRF5 IVL JAKMIP3 KIF25 KLF18 KLHDC7B KRT4 KRTAP10-6 KRTAP5-10 KRTAP5-7 LNP1 LPA MADCAM1 MAGEA4 MAGEC1 MAP2K3 MUC12 MUC19 MUC3A NBPF12 NEFH NPIPB11 NPIPB6 NPRL3 OGFR OR2B2 OR8G1 OVGP1 PCGF3 PCLO PCMTD1 PER3 PKP3 PRR36 QRICH2 RRBP1 SCNN1D SCYGR2 SCYGR8 SELPLG SIGLEC14 SIRAL2 SLC45A3 SLK SPATA31C2 STOX1 TCHH TENT5A TEX13D THSD7B TK1 TMEM247 TRIOBP TRPM2 UBC UMODL1 VCX VCX3A VCX3B VGLL4 XPR1 ZNF208 ZNF544 ZNF626 ZNF718 ZNF860

Column: 41598_2025_6096_MOESM6_ESM.xlsx-S1_CNV_DEL-Check_for_Tumour_Suppresor_Gene; 41598_2025_6096_MOESM6_ESM.xlsx-S2_CNV_DEL-Check_for_Tumour_Suppresor_Gene; 41598_2025_6096_MOESM6_ESM.xlsx-S3_CNV_DEL-Check_for_Tumour_Suppresor_Gene; 41598_2025_6096_MOESM6_ESM.xlsx-S5_CNV_DEL-Check_for_Tumour_Suppresor_Gene
Genes (81): AIF1 AMER1 ARMC10 ATMIN BCORL1 BEX2 BTG3 BTK CADM2 CDH4 CDKN1C CLDN23 CNOT3 CNTNAP2 CTDSPL DDX3X DEFB1 DLC1 DMD DNAJA3 DUSP9 E2F2 EDA2R EPHA1 EPHB6 FHL1 FLNA FOXO4 FOXO6 FOXP3 GATA4 GGNBP2 GPC3 GREM1 HBP1 IER3 KDM6A LGALS7 LLGL1 LRIG1 MAP4K1 MCPH1 MDC1 MTSS1 NAPEPLD NDN NF1 PCGF2 PHF6 PHLDA2 PINX1 PTEN PTPRC PTPRD PTPRK RBBP7 RBL1 RBMX RNH1 RPL10 RPS6KA6 SAA1 SCRIB SDHB SIRT2 SLC39A4 SLC5A8 SMARCB1 SOX7 SRPX TCEAL7 TNK1 TREX2 TRIM15 TRIM31 TWIST2 UBE2QL1 VPS53 ZBTB4 ZNF185 ZYX

Column: 41598_2025_6096_MOESM6_ESM.xlsx-S1_CNV_DEL-Check_for_downregulated_TSG; 41598_2025_6096_MOESM6_ESM.xlsx-S2_CNV_DEL-Check_for_downregulated_TSG; 41598_2025_6096_MOESM6_ESM.xlsx-S3_CNV_DEL-Check_for_downregulated_TSG; 41598_2025_6096_MOESM6_ESM.xlsx-S5_CNV_DEL-Check_for_downregulated_TSG; 41598_2025_6096_MOESM6_ESM.xlsx-DEL_ALL-Unnamed_1; and 1 more
Genes (21): BTK CDKN1C CLDN23 DEFB1 EPHA1 EPHB6 FHL1 HBP1 IER3 LRIG1 MAP4K1 MTSS1 PHLDA2 RNH1 RPL10 SIRT2 SRPX TRIM31 ZBTB4 ZNF185 ZYX

Column: 41598_2025_6096_MOESM6_ESM.xlsx-S4_CNV_DEL-Check_for_Tumour_Suppresor_Gene
Genes (57): AIF1 ATMIN BTG3 CADM2 CDH4 CDKN1C CLDN23 CNOT3 CNTNAP2 CTDSPL DEFB1 DLC1 DNAJA3 E2F2 EPHA1 EPHB6 FOXO6 GATA4 GGNBP2 GREM1 HBP1 IER3 LGALS7 LLGL1 LRIG1 MAP4K1 MCPH1 MDC1 MTSS1 NDN NF1 PCGF2 PHLDA2 PINX1 PTEN PTPRC PTPRD PTPRK RBL1 RNH1 SAA1 SCRIB SDHB SIRT2 SLC39A4 SLC5A8 SMARCB1 SOX7 TNK1 TRIM15 TRIM31 TWIST2 UBE2QL1 VPS53 ZBTB4 ZNF185 ZYX

Column: 41598_2025_6096_MOESM6_ESM.xlsx-S4_CNV_DEL-Check_for_downregulated_TSG; 41598_2025_6096_MOESM6_ESM.xlsx-DEL_ALL-Unnamed_3
Genes (17): CDKN1C CLDN23 DEFB1 EPHA1 EPHB6 HBP1 IER3 LRIG1 MAP4K1 MTSS1 PHLDA2 RNH1 SIRT2 TRIM31 ZBTB4 ZNF185 ZYX

Column: 41598_2025_6096_MOESM6_ESM.xlsx-S6_CNV_DEL-Check_for_Tumour_Suppresor_Gene
Genes (60): AIF1 ATMIN BTG3 CADM2 CDH4 CDKN1C CDKN2A CDKN2B CLDN23 CNOT3 CNTNAP2 CTDSPL DEFB1 DLC1 DNAJA3 E2F2 EPHA1 EPHB6 FOXO6 GATA4 GGNBP2 GREM1 HBP1 IER3 LGALS7 LLGL1 LRIG1 MAP4K1 MCPH1 MDC1 MTAP MTSS1 NDN NF1 PCGF2 PHLDA2 PINX1 PTEN PTPRC PTPRD PTPRK RBL1 RNH1 SAA1 SCRIB SDHB SIRT2 SLC39A4 SLC5A8 SMARCB1 SOX7 TNK1 TRIM15 TRIM31 TWIST2 UBE2QL1 VPS53 ZBTB4 ZNF185 ZYX

Column: 41598_2025_6096_MOESM6_ESM.xlsx-S6_CNV_DEL-Check_for_downregulated_TSG; 41598_2025_6096_MOESM6_ESM.xlsx-DEL_ALL-Unnamed_5
Genes (19): CDKN1C CDKN2A CDKN2B CLDN23 DEFB1 EPHA1 EPHB6 HBP1 IER3 LRIG1 MAP4K1 MTSS1 PHLDA2 RNH1 SIRT2 TRIM31 ZBTB4 ZNF185 ZYX

Column: 41598_2025_6096_MOESM6_ESM.xlsx-DEL_ALL-LIST_OF_ALL_COPY_NUMBER_LOSS_ACROSS_ALL_SAMPLES_CHECKED_AGAINST_TUMOR_SUPPRESOR_GENE_DATABASE_V_2_0_AND_RNA_SEQ_DATA
Genes (22): BTK CDKN1C CLDN23 DEFB1 EPHA1 EPHB6 FHL1 HBP1 IER3 LRIG1 MAP4K1 MTSS1 PHLDA2 PSMD1 RNH1 RPL10 SIRT2 SRPX TRIM31 ZBTB4 ZNF185 ZYX

Column: 41598_2025_6096_MOESM6_ESM.xlsx-DEL_ALL-Unnamed_4
Genes (22): BTK CDKN1C CLDN23 DEFB1 EPHA1 EPHB6 FHL1 HBP1 IER3 LRIG1 MAP4K1 MTSS1 PHLDA2 RNH1 RPL10 RPS5 SIRT2 SRPX TRIM31 ZBTB4 ZNF185 ZYX

Column: 41598_2025_6096_MOESM6_ESM.xlsx-S3_CNV_DUP-Gene_name
Genes (512): ABCB10 ACBD3 ACKR1 ACTA1 ACTN2 ADAMTS4 ADCY10 ADIPOR1 ADORA1 ADSS2 AGT AHCTF1 AIDA AIM2 ALDH9A1 ANGEL2 APCS APOA2 APOBEC4 ARF1 ARHGAP30 ARHGEF11 ARID4B ARL8A ARPC5 ARV1 ATF3 ATF6 ATP1A2 ATP1A4 ATP2B4 AVPR1B B4GALT3 BATF3 BECN2 BLACAT1 BPNT1 BROX BTG2 C1orf115 C1orf116 C1orf198 C1orf202 C1orf21 C1orf226 C1orf35 C1orf74 C4BPA C4BPB CADM3 CAMK1G CAPN2 CAPN8 CAPN9 CASQ1 CATSPERE CCDC185 CCDC190 CCSAP CD1A CD1B CD1C CD1D CD1E CD244 CD247 CD34 CD46 CD48 CD55 CD5L CD84 CDC42BPA CDK18 CENPF CFAP126 CFAP45 CHI3L1 CHIT1 CHML CHRM3 CNIH3 CNIH4 CNST CNTN2 COA6 COG2 COLGALT2 COPA COQ8A COX20 CR1 CR1L CR2 CRABP2 CREG1 CRP CTSE CYB5R1 DCAF6 DCAF8 DDR2 DEDD DEGS1 DESI2 DHX9 DISC1 DISP1 DNAH14 DRC8 DSTYK DTL DUSP10 DUSP12 DUSP23 DYRK3 EDARADD EDEM3 EGLN1 EIF2D ELF3 ELK4 ENAH EPHX1 EPRS1 ERO1B ESRRG ETNK2 ETV3 ETV3L EXO1 EXOC8 F11R FAM177B FAM78B FAM89A FBXO28 FCAMR FCER1G FCGR2A FCGR2B FCGR2C FCGR3A FCGR3B FCMR FCRL1 FCRL2 FCRL3 FCRL4 FCRL5 FCRL6 FCRLA FCRLB FH FLVCR1 FMN2 FMOD FSAF1 G0S2 GALNT2 GARIN4 GCSAML GGPS1 GJC2 GLUL GNG4 GNPAT GOLT1A GPA33 GPATCH2 GPR137B GPR37L1 GREM2 GUK1 H3-3A HDGF HEATR1 HHAT HHIPL2 HLX HMCN1 HNRNPU HSD11B1 HSD17B7 HSPA6 IARS2 IBA57 IER5 IFI16 IGSF8 IGSF9 IKBKE IL10 IL19 IL20 IL24 ILDR2 INSRR INTS7 IPO9 IRF2BP2 IRF6 ISG20L2 ITLN1 ITLN2 ITPKB IVNS1ABP JMJD4 KCNH1 KCNJ10 KCNJ9 KCNK1 KCNK2 KCTD3 KDM5B KIF26B KIRREL1 KISS1 KLHDC8A KLHDC9 KLHL12 KMO LAMB3 LAMC1 LAMC2 LAX1 LBR LEFTY1 LEFTY2 LEMD1 LGALS8 LGR6 LIN9 LMOD1 LMX1A LPGAT1 LRRC52 LRRC71 LRRN2 LY9 LYPD8 LYPLAL1 LYST MAEL MAP10 MAP1LC3C MAP3K21 MAPKAPK2 MARK1 MDM4 METTL25B MGST3 MIA3 MIXL1 MNDA MPC2 MPZ MPZL1 MRPL24 MRPL55 MT1HL1 MTARC1 MTARC2 MTR MYBPH MYOG NCF2 NCSTN NDUFS2 NECTIN4 NEK2 NENF NES NFASC NHLH1 NIBAN1 NID1 NIT1 NLRP3 NMNAT2 NOS1AP NPL NR1I3 NSL1 NTPCR NTRK1 NUAK2 NUCKS1 NUF2 NUP133 NVL OBSCN ODR4 OLFML2B OPN3 OPTC OR10J5 OR10K1 OR10K2 OR10R2 OR10T2 OR10X1 OR10Z1 OR11L1 OR13G1 OR14A16 OR14A2 OR14C36 OR14I1 OR14K1 OR14L1 OR1C1 OR2AJ1 OR2AK2 OR2B11 OR2C3 OR2G2 OR2G3 OR2L13 OR2L2 OR2L3 OR2L5 OR2L8 OR2M2 OR2M3 OR2M4 OR2M5 OR2M7 OR2T12 OR2T33 OR2T8 OR2W3 OR6F1 OR6K2 OR6K3 OR6K6 OR6N1 OR6N2 OR6P1 OR6Y1 OR9H1 PACC1 PARP1 PBX1 PCNX2 PCP4L1 PDC PEA15 PEAR1 PEX19 PFDN2 PFKFB2 PGBD2 PGBD5 PIGM PIGR PIK3C2B PLD5 PLEKHA6 PLXNA2 PM20D1 POGK POU2F1 PPFIA4 PPOX PPP1R12B PPP1R15B PPP2R5A PRCC PRELP PRG4 PROX1 PRSS38 PSEN2 PTPN14 PTPN7 PYCR2 PYDC5 PYHIN1 RAB29 RAB3GAP2 RAB4A RAB7B RABIF RASSF5 RBBP5 RBM34 RCOR3 RCSD1 RD3 REN RGL1 RGS16 RGS4 RGS5 RGS7 RGS8 RGSL1 RHEX RNASEL RNF2 RNPEP ROR1 RPS6KC1 RRP15 RUMY1 RXRG RYR2 SCCPDH SDE2 SDHC SH2D1B SH2D2A SH3BP5L SHCBP1L SHISA4 SIPA1L2 SLAMF1 SLAMF6 SLAMF7 SLAMF8 SLAMF9 SLC26A9 SLC30A1 SLC30A10 SLC35F3 SLC41A1 SLC45A3 SLC60A1 SMG7 SMIM42 SMYD2 SMYD3 SNAP47 SNRPE SOX13 SPATA17 SPATA45 SPATA46 SPMIP3 SPRTN SPTA1 SRGAP2 SRP9 STUM STYXL2 SUSD4 SWT1 SYT14 SYT2 TADA1 TAF1A TAF5L TAGLN2 TARBP1 TATDN3 TEDDM1 TFB2M TGFB2 TIMM17A TLR5 TMCC2 TMCO1 TMEM183A TMEM63A TMEM81 TOMM20 TOMM40L TP53BP2 TPR TRAF3IP3 TRAF5 TRIM11 TRIM17 TRIM58 TRIM67 TRMT1L TSEN15 TSNAX TSTD1 TTC13 UAP1 UBE2T UCK2 UFC1 UHMK1 URB2 USF1 USH2A USP21 UTP25 VANGL2 VASH2 VSIG8 WDR26 WDR64 WNT3A WNT9A YOD1 ZBED6 ZBTB18 ZC3H11A ZC3H11B ZNF124 ZNF648 ZNF669 ZNF670 ZNF672 ZNF678 ZNF692 ZNF695 ZP4

Column: 41598_2025_6096_MOESM6_ESM.xlsx-S3_CNV_DUP-Check_for_upregulated_Gene; 41598_2025_6096_MOESM6_ESM.xlsx-DUP_ALL-Unnamed_2
Genes (126): ABCB10 AHCTF1 AIDA ANGEL2 ARPC5 ARV1 ATP2B4 BATF3 C1orf198 C1orf74 CCSAP CD46 CENPF CHI3L1 CHML CNIH4 COA6 COLGALT2 CREG1 DCAF6 DEDD DEGS1 DESI2 DHX9 DTL DUSP10 DUSP12 EPRS1 ERO1B EXO1 EXOC8 FCER1G FCGR3B FH FLVCR1 FMOD FSAF1 GALNT2 GGPS1 GNPAT GPR137B HDGF HEATR1 HNRNPU HSD11B1 IARS2 IGSF9 IKBKE INTS7 IPO9 IRF6 ISG20L2 IVNS1ABP JMJD4 KCTD3 KLHL12 LAMB3 LAMC1 LBR LEMD1 LIN9 LYPLAL1 MAP3K21 MAPKAPK2 MARK1 MNDA MPC2 MPZL1 MRPL24 MTR NCSTN NDUFS2 NEK2 NID1 NPL NSL1 NTPCR NUCKS1 NUF2 NUP133 NVL ODR4 OLFML2B PACC1 PBX1 PDC PFDN2 POGK PPFIA4 PPP1R15B PRCC PROX1 PTPN14 RAB29 RAB3GAP2 RBBP5 RGS4 RPS6KC1 RRP15 RYR2 SDE2 SLAMF8 SNAP47 SPRTN SUSD4 TADA1 TAF1A TARBP1 TFB2M TIMM17A TLR5 TMCO1 TMEM183A TOMM20 TP53BP2 TPR TSEN15 TSNAX UBE2T UCK2 UHMK1 URB2 UTP25 VANGL2 ZNF124 ZNF670

Column: 41598_2025_6096_MOESM6_ESM.xlsx-S6_CNV_DUP-Check_for_upregulated_Gene; 41598_2025_6096_MOESM6_ESM.xlsx-DUP_ALL-Unnamed_5
Genes (94): ABCB7 ACSL4 AIFM1 ALG13 AMMECR1 APOOL ASB9 ATP11C BEX3 BRWD3 CASK CENPI CHM CHST7 CLTRN COL4A5 CTPS2 DMD EGFL6 EIF1AX ENOX2 ERCC6L FAM199X FANCB FMR1 FUNDC1 GCNA GLA GPM6B GPR143 HCCS HDX HEPH HMGB3 HPRT1 HTATSF1 IL13RA2 JADE3 KIF4A KLHL15 KRABD4 LAS1L LRCH2 MAGT1 MAP7D2 MBTPS2 MED14 MMGT1 MORC4 NHS NHSL2 NRK NXT2 PABIR2 PBDC1 PCDH19 PDHA1 PDZD11 PGK1 PGRMC1 PHF6 PIGA PJA1 PLP1 POLA1 PRDX4 PRKX RBBP7 RBM41 RBMX RBMX2 RLIM RPA4 SCML1 SCML2 SLC25A43 SLC9A7 SNX12 STAG2 TAB3 TCEAL7 TCEAL8 TCEAL9 THOC2 TIMM8A TLR8 TSPAN7 UTP14A VMA21 XG YIPF6 ZNF280C ZNF449 ZNF711
